Paper: PMC7555937
Gene lists read by software from the paper's tables and supplementary files (Rummagene). Names were converted to human gene symbols, whatever the organism studied; row order is not kept.

Column: medicines-07-00057.nxml--Sample
Caption: of CBD and hemp seed oils in vitro, ABTS and DPPH assays were performed (**Table 3**)  Biological activities of CBD and hemp seed oilsDPPHSample Conc.(25 µL/mL)C1C2C3C4C5C6C7C8C9Ascorbic AcidCBD
Genes (8): C7, C9, C4A, C3, C5, OPN1MW, C6, C2
